Paper: PMC7909882
Gene lists read by software from the paper's tables and supplementary files (Rummagene). Names were converted to human gene symbols, whatever the organism studied; row order is not kept.

Column: abb7921.nxml--Gene
Caption: QuantiFast SYBR Green qRT-PCR Kit (QIAGEN) and specific human gene target primers (Eurofins Genomics) (**Table 1**)  List of primersRUNX2OSXOCNOPNOSNALPPPARGFABP4GLUT4SOX9COL2A1ACANGAPDH
Genes (10): FABP4, SOX9, GAPDH, PPARG, RUNX2, COL2A1, ACAN, SPP1, BGLAP, SLC2A4
